Source: Rummagene, which extracts columns of genes from supplementary tables. Genes are given as human symbols even where the study used another organism, and not in the table's order.

Genes (10): EGFR, CDKN1B, MAP2K4, GRB2, PCNA, CCNE2, CDC25A, XYLT2, CCNA2, PLK1
Column: v1.xml-Table_2-Gene

Paper: PMC2949446
